Paper: PMC4055022
Gene lists read by software from the paper's tables and supplementary files (Rummagene). Names were converted to human gene symbols, whatever the organism studied; row order is not kept.

Column: 493825.f1.xlsx-KEGG_Immune_system-KEGG_GENE_NAME
Caption: Gene ontology (GO) enrichment analysis was done on Biological_process, Cellular_component and Molecular_function levels. GO terms involved in response to stimulus were identified. KEGG pathway analysis was also carried out in addition to GO analysis for the annotated unigenes. Genes involved in the lipid metabolism, immune system and development were identified
Genes (95): IRAK4, HSPA4, KLKB1, MBL2, ATG5, ARPC5, RAP1B, WAS, A2M, CFL1, C1R, DOCK2, HRAS, NFYC, TFPI, ITGB1, CDC42, PIN1, PLAT, JUN, CANX, CTSL, RNF125, PSME2, CDK4, DNM1, CTSS, ADCY6, VAV1, GRB2, GNG13, GSN, SRC, TRAF6, ARF6, ANPEP, TICAM1, GNB1, RHOA, ARHGAP5, MAP9, F7, PTPN11, F5, PARD3, PLG, PSME3, MMP2, ADCY1, WASF3, STAT5B, FOXO3, NFYB, MYD88, TPO, JAK2, MASP2, PDK1, ADCY9, PAK4, TOLLIP, CBL, TBK1, ARPC3, ARHGAP35, RAC1, NFYA, LGMN, CPB2, ARPC2, AKT1, GSK3B, TEC, MAPK8, CTSB, AMPH, VWF, GP5, GNB5, RAP1A, MMP9, PLAU, NCK1, XYLT2, SHC1, ARPC4, PXN, C6, CALR, CTNNB1, CASP10, CTSK, ADCY2, PAK1, VCL
